Paper: PMC5480131
Gene lists read by software from the paper's tables and supplementary files (Rummagene). Names were converted to human gene symbols, whatever the organism studied; row order is not kept.

Column: 12989_2017_200_MOESM1_ESM.docx-2-Analytes
Genes (9): IL17A, IL13, IL10, TNF, CCL2, IFNG, CXCL1, IL2, IL6

Column: 12989_2017_200_MOESM1_ESM.docx-5-Unnamed_0
Genes (14): IL13, SELE, IL4, MMP9, CCL5, IL5, IFNG, CXCL1, CCL2, TNF, IL17A, IL10, IL6, IL2

Column: 12989_2017_200_MOESM1_ESM.docx-6-Unnamed_1
Genes (24): IL10, VCAM1, CRP, SELP, IFNG, VEGFA, CCL4, TNFRSF1A, TNF, CXCL1, MMP9, IL2, CCL2, CCL3, CXCL2, CXCL12, IL17A, IL13, TGFB1, IL6, SELE, MMP2, SELL, ICAM1
